Gene lists read by software from the paper's tables and supplementary files (Rummagene). Names were converted to human gene symbols, whatever the organism studied; row order is not kept.

Genes (12): RDH12, AKR1B1, ALDH8A1, AKR1C4, ALDH1A2, AKR1B10, ALDH1A1, AKR1C3, RDH14, AKR1C1, RDH11, ALDH1A3
Column: fphar-03-00058.nxml--Enzyme
Caption: 2012. About 80% of pancreatic 9-cis-RA is concentrated in β-cells, which represent less than **5**  Properties of human retinaldehyde oxidoreductases with reported kinetic constantsAKR1B1AKR1B10AKR1C1AKR1C3AKR1C4RDH11RDH12RDH14ALDH1A1ALDH1A2ALDH1A3ALDH8A1

Paper: PMC3328219
